Paper: PMC9685938
Source: Rummagene, which extracts columns of genes from supplementary tables. Genes are given as human symbols even where the study used another organism, and not in the table's order.

Column: 40001_2022_898_MOESM1_ESM.pdf-0-Target
Caption: After the removal of the outlier sample (GSM**1**)  Additional file 1. Additional figures
Genes (18): ALOX5AP C1QA CCR3 CMTM7 CYBA CYBB EBI3 FCGR2A FYB1 HCST HLA-DMB LAIR1 LGALS9 PTPN6 RBM47 SIGLEC10 SLC7A7 SYK

Column: 40001_2022_898_MOESM1_ESM.pdf-1-Source
Caption: After the removal of the outlier sample (GSM**1**)  Additional file 1. Additional figures
Genes (6): EBI3 FCGR2A FYB1 HCST HLA-DMB LAIR1

Column: 40001_2022_898_MOESM1_ESM.pdf-1-Target
Caption: After the removal of the outlier sample (GSM**1**)  Additional file 1. Additional figures
Genes (10): FYB1 HCST HLA-DMB LAIR1 LGALS9 PTPN6 RBM47 SIGLEC10 SLC7A7 SYK

Column: 40001_2022_898_MOESM1_ESM.pdf-2-Target
Caption: After the removal of the outlier sample (GSM**1**)  Additional file 1. Additional figures
Genes (5): PTPN6 RBM47 SIGLEC10 SLC7A7 SYK

Column: 40001_2022_898_MOESM1_ESM.pdf-3-HDDC2
Caption: After the removal of the outlier sample (GSM**1**)  Additional file 1. Additional figures
Genes (18): CYBRD1 F3 FOXO1 HDDC2 ITPKB MSN PAX6 PBXIP1 PLSCR4 PLTP PON2 RAB34 SLC1A3 STOM TMT1A TRIP6 TUBA1C YAP1

Column: 40001_2022_898_MOESM1_ESM.pdf-4-Target
Caption: After the removal of the outlier sample (GSM**1**)  Additional file 1. Additional figures
Genes (16): FOXO1 HDDC2 ITPKB MSN PAX6 PBXIP1 PLSCR4 PLTP PON2 RAB34 SLC1A3 STOM TMT1A TRIP6 TUBA1C YAP1

Column: 40001_2022_898_MOESM1_ESM.pdf-5-Target
Caption: After the removal of the outlier sample (GSM**1**)  Additional file 1. Additional figures
Genes (14): ITPKB MSN PAX6 PBXIP1 PLSCR4 PLTP PON2 RAB34 SLC1A3 STOM TMT1A TRIP6 TUBA1C YAP1

Column: 40001_2022_898_MOESM1_ESM.pdf-6-Source
Caption: After the removal of the outlier sample (GSM**1**)  Additional file 1. Additional figures
Genes (6): MSN PAX6 PBXIP1 PLSCR4 PLTP PON2

Column: 40001_2022_898_MOESM1_ESM.pdf-6-Target
Caption: After the removal of the outlier sample (GSM**1**)  Additional file 1. Additional figures
Genes (10): PBXIP1 PLSCR4 PLTP PON2 RAB34 SLC1A3 STOM TRIP6 TUBA1C YAP1

Column: 40001_2022_898_MOESM1_ESM.pdf-7-Target
Caption: After the removal of the outlier sample (GSM**1**)  Additional file 1. Additional figures
Genes (5): SLC1A3 STOM TRIP6 TUBA1C YAP1
